Paper: PMC12721125 (part 56 of 164)
Source: Rummagene, which extracts columns of genes from supplementary tables. Genes are given as human symbols even where the study used another organism, and not in the table's order.

Column: peerj-13-20467-s006.xlsx-c5_go_v2023_2_Hs_symbols-Unnamed_139
Genes (1172): NOS3, GUCA1A, BIN1, TYRO3, CBX8, ASAH1, RBP4, DDX5, FLI1, COL4A2, OXA1L, MTX1, CKS1B, TBC1D32, RPL5, TOMM7, HLX, CALR, EVL, GHRH, TNFRSF1A, MALRD1, ATOH8, BRCC3, DOC2B, PAF1, CLCC1, PLIN2, PSEN1, BCL11B, SIN3A, IL2RA, OR10D3, CBLB, GREM2, TMEM100, SLC7A7, NCAPH2, RHOQ, PRNP, ATG14, OR1F1, MED31, CLCN2, MYO18B, SMAD4, DICER1, LCE5A, SARS2, TSPAN6, ATP8B2, EIF2AK4, SIX2, GRAP2, CCL13, EPHA6, CYRIA, RB1, ROBO1, MMS22L, CCNB1IP1, SMAD3, NOC4L, HDAC6, SLC5A5, KANK1, RACK1, SCAI, CHRNA7, ENTPD7, INPP4A, SEPTIN2, WAS, ZFP36, MYO16, G6PC2, BAD, LHX2, VAV1, CYRIB, PKM, LRPPRC, SLC25A27, GPNMB, IRF4, TXNRD1, SHISA5, FAM169A, GDE1, SLC11A1, MYO1G, CAMP, TIMM17B, KRTAP22-1, PHKG1, MT1HL1, ENY2, INSIG1, NR1H3, PDE4DIP, RBPJ, PGR, NES, LRP3, SPICE1, SLC22A6, CD2AP, DPCD, PPP3R1, MID1, CRADD, RHBDF2, NDUFB7, PROX1, CCSAP, SLC20A1, PTK2B, PDGFD, KCNK18, CORO1B, ANKH, SHLD3, SMARCAL1, HLA-DOB, GNMT, KLHL22, STAB1, CCL17, PRIM1, GPATCH3, CCDC50, MYH1, MYO1A, BRK1, TNFSF10, MYD88, BOK, SLC6A17, DMTN, BAZ1B, IFT20, RAD1, EZH2, MYO1C, TBXAS1, PIGW, TRPC1, RPGR, HSF1, PRKCD, CDK16, PNKP, HMOX1, ERI1, SOD3, SFXN1, HMG20B, MTHFD2L, NTF3, BMPER, HBA2, HTR1D, GABRB1, P3H2, TOPORS, HSD17B12, CNOT9, DDX23, PNPT1, ALDH1A1, BCL6, TBX3, PCDHB13, PHETA1, CARD10, MMP26, SPRY1, PCDHGA8, GFI1, ITGB3, CSNK1D, PPIL1, FLNA, TXK, GCN1, SLC26A5, REV3L, PHB1, EVA1A, VDAC1, MAP3K11, IL4, CNDP1, KCNH8, BIRC7, TFPT, CASP4, SLC1A7, FOXK1, DUSP26, PCP4, TUNAR, DEFB104B, ALDH3A2, CNP, DNAJC5, SLC30A1, RAPGEF5, EGF, CYP26B1, RSPH9, C1QBP, LXN, CD14, DENND4C, TNF, SLC4A1, IER3IP1, COMT, RPS5, EIF5A, IKBKG, LIMS1, PDGFB, HMGA2, TRAF2, BTK, CACNA1D, GSTM2, RAB11FIP3, LRP5, TRIM72, ATP8B1, CD80, HIP1, MRPL9, TELO2, CACNA1H, PKD2, MACF1, GNGT1, PRSS37, CX3CL1, CLTC, KCNJ4, CRMP1, RHOC, FCN2, MAP2K3, TULP1, DAB2, GTPBP4, CFAP410, EXO1, FGF1, ERN1, HMGCS2, CTNNA1, RYR1, TANC1, ARRB1, PTPRC, FSHB, PLOD1, CCR7, HCN4, FADS3, SCN11A, TSSK2, INHA, POMC, AZIN2, GRID2, PRKCQ, DLX5, KLF6, ITCH, CLIP3, DLGAP2, DCTN1, RIMBP3, FZR1, GALNT2, LGR4, NKX2-5, BRCA2, SHLD1, SLC26A3, CASR, BMP4, PTHLH, FGF13, PEAK1, ING2, CEBPA, CCDC34, DCDC2, OSGIN2, LRRTM3, RMDN2, DMPK, UBN1, MPPE1, BAIAP3, ELOVL5, B3GAT3, CCDC8, SUCLG2, TMBIM6, HK2, SLC8B1, IFNA13, CDC42BPA, HAS2, FGFR2, SLC8A3, ATP4B, RPL3L, COXFA4, LPAR3, HLA-B, ECM1, PFN1, MADCAM1, FOXC1, MCU, DDX10, GALR2, ATP5PB, BEST4, CLIC2, KAT2A, SLC2A3, CACNB4, DUSP22, ENO1, STARD4, POU3F2, NOTCH2, BCHE, RBM47, PKHD1, PLA2G2D, OPRK1, IL21, AIFM2, NTN1, UGT2B28, CR2, TAOK2, NPNT, C3AR1, IFNA7, NDUFA5, DST, PRMT9, NCOA1, XCL1, MAPK3, CDKN2A, ITK, TRIM32, LGALS3, SNX3, SCN1A, COL13A1, ERCC1, INF2, RPTOR, CNOT2, SORBS1, CUL3, RSAD2, CYP2D7, KRT27, FCGR3A, SLC1A3, PNP, F11R, ATP7A, SLC26A7, MAN2C1, MAP4K1, KCNA5, COQ6, TNKS, CD44, TENM1, PLCG2, GDNF, MSTN, BRIP1, EYA1, ECEL1, TRAF6, GP1BA, RAP2A, SLC9A7, SNRNP70, GRM1, KANK2, NDE1, POLL, RAC3, STXBP2, NR3C1, CD274, CEP19, PLA2G2A, IL10, RGS1, PIKFYVE, DHX30, MYL2, LAMP3, TMED2, SPACA3, CHD2, FRAT1, FXYD4, DAGLB, TACR2, TAF10, SCIMP, TAF9, PTPN3, IL1A, C4A, TENM3, CYB561D1, MYL9, DHCR24, TPPP, INPP5D, CCR6, NKX6-2, CSPG4, RUNX1, EXOSC3, GRIN2A, BLOC1S3, WNT3, PIAS3, ATXN3, UCN3, PPP1R12A, USPL1, COL9A1, MTMR7, LCLAT1, CASQ2, ZBP1, MFAP2, RAB21, SRI, TUBB, INSC, GUCY2D, GOT2, LMOD3, LRP4, DENND6B, DAB2IP, GHSR, CCDC88C, KCND2, AZU1, PSD4, EYA3, PINX1, TCP1, OPRM1, TMEM35A, CD74, USP33, SIPA1L3, SSB, CCDC47, HYAL2, GBX2, CDYL2, CATSPERZ, OPN1MW2, PINK1, PTPN6, KIF2C, YTHDF2, TNFRSF4, PRKCB, CALML5, RASGRP2, MSX2, TRPV1, PIGU, PTH, BIRC3, DNAH1, MMP9, PCBP2, GTF2A2, NKD1, IFT27, H3-4, SLC6A18, MAP3K7, NFKBIZ, DNM3, NRP2, SEMA3D, KLRC4-KLRK1, NDC80, HSD17B8, WDPCP, MLYCD, FOS, PGAM5, CHAMP1, DYNC1I1, ZW10, FDX1, C5, GP9, IQSEC1, CHRND, SEPTIN7, SPN, HIF1A, ZBTB16, RAB8A, CSPG5, MXI1, DIAPH1, TMEM59, MSRA, TRIM10, BMPR1B, MLXIPL, CNTNAP4, PPP3CB, PES1, RPS3, LGALS7B, HAMP, FLII, BAAT, SCTR, UCP2, ATP2A3, CYP26C1, REST, FHOD3, NAB1, CP, USP15, ZDHHC22, NLRX1, MKLN1, CDK5RAP2, KIF22, NAGK, MBOAT4, IQGAP1, RHNO1, CDH9, HES7, SLC22A9, DROSHA, H3-3A, SKP1, MPC1L, BEST3, CDHR1, MCRS1, INIP, CCNI2, DRD1, SPTLC3, CYP2W1, DCP1B, MTOR, CDCA8, LTF, RFTN2, UMOD, RPL29, PRKAG1, CARD9, CDC42EP1, DDIT3, CREM, BCAR3, CELA1, FZD7, GRIK4, EMILIN1, B2M, DEFA3, RPS15A, FCHO1, CITED2, PHOSPHO1, FOXN3, TICAM2, IKBKB, HNRNPA1L2, CDX2, NCF1, EFNA1, BCCIP, ID3, RTN4RL1, BCL2L1, CHEK1, BAIAP2, HSPA1B, CORO1C, SMAD7, SPTAN1, TRIB3, ATP6AP2, CCL2, EIF4A2, STX8, KL, LPL, PCK1, VEGFB, CHRNA4, EGLN2, KIR2DL4, PRMT6, ARL5B, GREM1, PCYT1B, ROR2, PLEC, SF3A1, MAN1C1, CEMIP, KNL1, KIF14, PTPRJ, NDUFA13, HLA-DQA1, TRPM7, CDK5, EBP, DLST, FMNL3, SULF1, DGKZ, EIF4A3, CAD, SDHD, PDGFC, CDKN1A, MEIOC, SYVN1, EIF4G3, COIL, EYA4, FARSB, PCYT2, LRP1, WT1, ATP5F1C, CCDC66, CD3D, FCHO2, CAV2, POP7, PKIG, WWTR1, CMA1, DTNBP1, ERBB2, LAMP1, KHDRBS1, MAS1, VAMP3, GPR31, G6PD, CCL19, RAC1, NR2E1, LYAR, NSD2, VAMP7, MIA3, PIK3CA, IL6ST, SERP1, DYRK3, TSC1, ATP5MF, LITAFD, WNK4, SLC13A2, PARK7, GPAA1, GINS1, SLC6A7, MOS, MARCHF11, FCGR2B, MMAA, LHCGR, PLEKHG1, PKD1L2, CPT1C, ARHGEF26, ALOX5AP, CSRNP2, ERBB4, ISG20, EDN3, LEP, LILRA5, FLOT2, MECP2, JADE1, CD96, IFT172, GFRA1, NDUFB10, GPR17, KLRC2, PPP1R9B, EIF1AX, FER, PUSL1, IL5, SUMO1, FUT7, SLC6A14, TACSTD2, CXCR2, CUX2, CAMK2G, IL6, CHRM5, FZD5, USP44, CHD8, CUL7, KCNK3, BATF, HDAC5, CTNNB1, HDAC9, UQCR10, RAB35, MORC3, EPHA4, PRKCZ, FLT4, ITIH3, TERT, OR2AJ1, GABRG3, CRYBA2, PNPLA5, PKN2, HLA-G, DNM1L, LATS2, CDH5, TGS1, PAWR, CTSG, CMPK1, TRPM4, SOX17, HMGB2, CCDC13, NEXMIF, RNFT1, EHMT2, ESR2, MAPK8IP3, MCHR1, KCNV1, ENPEP, RSPO2, CELSR3, MIDN, CARMIL3, FOXF1, TGFBR1, GGT1, FN1, CDH18, NMI, HAX1, P2RY12, PGM5, NFKBID, STXBP1, ING1, RINT1, SLC16A2, BLOC1S4, MARCHF1, FGR, REC8, RAPGEF3, HTN3, TCAP, OTX2, HRAS, ZNF207, SERPINA3, YAP1, BRPF3, PVRIG, SLC17A3, PLXNA4, TRPV4, RHOA, NLRP10, NHLRC1, OR2I1, HRC, EPHA2, POLR2E, GNG4, CNR1, RPL11, SLC35F6, EMILIN2, CREBBP, MGST3, MAGEF1, CDKN2D, CIAO1, CECR2, C1QTNF1, CHRNA2, GRIN3A, TRIM31, CYFIP1, EPB41L3, TYMS, ZC3H12A, NCKAP5, DCAF11, OGG1, ZNF366, GALNT3, MPP7, SYNPO, VEGFD, MKKS, ATP8A2, P2RX3, BRCA1, GDI1, PRG3, TGFBR2, TPD52L1, CCDC38, SAMD4A, EIF6, HLA-DQB2, DNPH1, STK3, CD177, PEX12, DENND1B, FOXP3, MEPCE, SLC24A3, S100A9, RAD9A, SLC2A12, GM2A, GNRHR, LACRT, TGFB1, SLC24A1, CLEC4E, DVL1, MTX3, KIF3B, ARID4A, FLCN, TMEFF2, PPP5C, GPR27, CEBPD, PRKCE, RAB6B, RNF11, WNT5A, TIAM1, CDK9, MAD2L1BP, ARL6, THOC6, MTMR1, MYB, FBXO42, SATB2, CILK1, HPX, GATA4, CDKN1C, SLC10A7, KMT5C, CD300A, PKDCC, POSTN, FBXL18, CTTNBP2, SLC4A8, AXIN1, CPEB1, GABRD, H6PD, TARS2, CBLIF, LYN, CORO1A, CD52, CASP3, RAB3GAP1, USP17L5, SAMHD1, CCN1, TRIOBP, EPHB1, PCNA, PON1, PYGB, TGFB1I1, ZER1, BOD1, TLX2, MAP1LC3B, KCNB1, YWHAB, TULP3, CLDN16, CRY1, VPS52, NME4, DNA2, BOP1, CHP1, CRYZ, ENTPD5, EFHC1, TRIM16, PSMD10, TRAPPC8, RBFOX2, LPIN2, SETD3, SP7, KLRK1, SETD2, SPTSSB, UCP3, CDC42, NAGS, H4C13, CCKAR, STX1A, CTNNBIP1, ILK, PLK2, ERFE, FAM3A, PTGIS, DEFB1, TP53, DAPL1, RAB7A, DMRTC2, SNX20, VPS53, HSP90AA1, CTSC, EGR1, PFN2, ZDHHC15, RPUSD3, IPO7, FUT1, TFRC, EHD4, NR1H2, CD46, RDX, SRF, BAG2, TWNK, SNX1, SGF29, PIK3CG, PIEZO1, MCM3AP, SMARCA5, WDR19, CDH17, ORAI1, CACNG7, PRKAA1, EEF1E1, STOX1, PIERCE2, SPP1, PUM2, SIX4, TSC2, SPRTN, FGFR3, MGAT5, VIM, KIF25, ASB9, BMPR2, SLC50A1, SEPTIN4, PLA2G1B, ELAVL4, SOCS5, EXOC4, INO80, DOCK2, DSCAM, TAFAZZIN, SPAST, CCNB1, SRR, CXCL2, NCOA2, GSPT2, SLC27A1, ST6GALNAC6, SPAM1, TIPE2, NGLY1, CHMP1B, UPF2, SLPI, TTF1, PRDM13, CDS2, TUT7, KCNK7, DCN, POLR1B, VANGL2, CAV1, CD47, DKK1, STX6, CD1A, NDUFS3, TEN1, F2RL2, DARS2, H3-3B, AFG2B, TTC8, FRMD4A, GYPC, SLIT2, SPAG5, MAP3K1, DYRK2, KMT5B, RTTN, PDE8B, ITGB4, ATP13A2, CPS1, INSR, TRPM2, DIS3L, IGF2, CHFR, NUDT21, GPR37L1, INHBA, AVP, CHMP2A, GRK5, KIF20B, NTMT2, SYNGAP1, CAPN2, MISO1, PER1, VPS35, IL15, RB1CC1, RBM15, SCGN, GNAT2, GNAT3, DCAF12, SEMA4F, NASP, SHH, SIRT1, CFAP47, GMIP, NDUFA12, CPNE6, CABP4, CX3CR1, DAXX, CXCL8, RNF14, COMMD1, ZBTB20, PLCB3, CD28, RNF111, GAPDH, CHD5, NR2F6, GPR137B, SMAD1, CTCFL, SERPINA12, SPHK1, KCNS2, HMOX2, BMI1, CCDC69, LIG4, MAPKAPK2, F8A1, SLC3A1, PHF14, ASAH2, MYL12A, EIF4H, SLC26A4, NRXN2, IRX5, KLHL24, WAC, CD86, ERCC6L, TNFAIP6, ITPR2, GSTZ1, CEACAM1, MAPKAP1, F13A1, CEP126, MYOCD, IL1RAP, CDH12, RAB5A, OGT, TNIP2, AKT1, TRIM34, GOLIM4, PPARGC1A, OR1L3, SMURF1, DENND2A, INPP5F, FIBP, ELMO3, CELSR1

Column: peerj-13-20467-s006.xlsx-c5_go_v2023_2_Hs_symbols-Unnamed_140
Genes (1164): PTPRJ, GOPC, POU3F3, WDR1, PLOD2, PRICKLE1, STAT1, SCGN, SEMA4G, CRYBA4, ATG3, FOLR1, NTF4, VAMP7, CCDC66, NCKAP5L, MAP10, BMP2, PCYT2, RBPJ, TMIGD1, HSPA8, PTK2B, WEE1, MPC2, INHBA, PGF, NDFIP1, RAB5A, PRDM16, MAP3K12, STX8, CCDC39, RABL2B, GNA13, CEP128, LRP6, FANCL, SLC6A18, IL10, NME5, NR5A1, NREP, FZD5, KCNN4, ILK, BTG1, DDX11, PEX13, SRP54, DRC1, PXN, CIT, CREBZF, PDCD6, NDUFB8, MYO1H, CRMP1, RPS16, BLOC1S1, IL1B, CDHR3, IRGM, VIL1, VMA22, ARL6IP1, TRAF7, UBASH3A, IGFBP2, PALM, FAM209A, DIS3L2, HLA-DRA, NOL10, WWTR1, SCRT1, ATP6AP2, ZFP36L1, FXYD5, SEPTIN9, SYNPO2, RFPL1, HFE, PF4, TMEM98, CYP3A4, PAF1, SLC9A1, CBLC, RAB11FIP4, PARP3, DHH, FKBP4, DPYSL3, SEPTIN4, GNRHR, MYBPC3, AIG1, ELN, ENTREP1, INPP5F, CELA1, SPTSSA, KCND2, DHX15, TCF21, ITPR1, FAF1, OPN1MW3, TCF3, RNMT, SLC39A5, EMD, MYL3, CAV1, RNASEH2B, KLHL18, GALR3, TYR, FUT7, TUBB1, CLIC3, YWHAE, ELAPOR1, RTRAF, BAZ2A, CLDN5, PPP1R8, PHOSPHO2, IL4R, HCLS1, CCL2, PIP4K2A, CCND1, PGBD5, MIB2, FHL2, CYC1, COA1, ZNF800, SLC6A15, IL7, CALR, WIF1, IFT52, SLC32A1, CAV3, P3H3, SLC6A19, CHCHD10, LAPTM5, ENPP3, PVR, NDUFA6, GAS6, ESRRA, ATP1A1, EIF6, PIGV, HSPBP1, TAOK1, GPR108, FRG1, RUNX3, CDX4, FOXE1, RAD9B, KLHL40, NDUFS1, HBB, MAP3K10, SLC5A6, VPS35L, GRIN3B, CHMP2A, SNW1, HNRNPA1L3, ATP6V1A, KNSTRN, CCDC12, HRAS, MUS81, RBM24, CRKL, VTN, COX17, GABRB2, SLC24A2, SLC9B2, TMPRSS13, PRIM2, MTLN, PSMA8, MARCHF4, SPRY2, DHX36, TRAF6, CASQ1, CDC14C, TSC2, MTHFR, TMEM106B, STRA6, PPARGC1B, CAPN3, OS9, FGFR4, VMA12, BCAS3, CD28, GYS2, RUNX1, EYA4, PRKN, MYO7A, PDGFD, CD47, HINFP, PIAS4, BAG3, SMURF1, SLC66A2, LAMTOR1, KRT1, RIF1, KCNK9, RAF1, CD3E, PLCE1, RHOA, CDC42BPB, IFNG, LRPPRC, DCN, SPATA46, PTGS2, CCR7, FGF10, LRRC10, ARMCX1, AXL, PLCB4, PIGY, TACR3, SOX2, TWIST1, CAV2, F2RL1, DHRS3, TCF23, FDX2, B2M, CARD18, RTEL1, SAXO1, CNMD, SINHCAF, TRAF3, MMUT, MYBL2, SLC26A8, COX10, BCKDHB, DCTN2, ITIH4, FOXF2, UQCR11, PINK1, TNF, EIF1AY, PPIA, USP17L2, FOXO4, RSPO4, CCNB1, NR3C1, PFN1, DLG1, LEP, DEPDC1, BROX, CD27, GBA1, IRS2, BTD, CFAP54, TEP1, MMP24, NFE2L2, MYO5A, EIF4A3, PER2, KCNB2, PSEN1, KCTD7, INTS3, ID3, ZC3H12A, LYSMD3, CLDN18, UNC119, CNGA1, LYN, DEFB109B, ZBTB7A, HAS2, GHRL, THOC7, PRKAA2, CRB1, BRCC3, MMP14, WDPCP, CTSZ, CASP8, RIOX1, UQCR10, SLC30A5, ING1, CDH13, QRICH2, KCNQ1, RPL12, CNDP2, TSKU, CCN2, RHOJ, CXCL17, NDE1, MAPK14, CHRNA10, ITGB1, TRPV6, PLA2G2E, PFN2, STX1B, PLA2G2A, RB1, FRAT2, NAT1, MTMR8, LILRB1, CSTB, VEGFC, GRIN2B, CD320, CPEB1, ZNF675, HIP1R, GSK3A, SLC24A4, GCM1, TRPM8, MAPK1, IRAK1, TJAP1, SLC22A7, TRPM2, LCE6A, CRLF3, FBXL19, HACL2, MYO1B, PKP4, SLC13A3, SETX, USP9X, NDEL1, CCAR1, CCDC136, PAX2, ENTPD6, GPR171, KMT5C, IRF8, GABRP, CACNA1I, LGALS9, NDUFS4, RAMP3, EIF4ENIF1, HEMK2, UCN3, DGKH, F10, SP100, SENP1, HSD3B1, FOSL2, NLGN3, ST3GAL1, MYC, RAPGEF6, CASS4, MBTPS1, REST, ERN1, LEF1, PIK3CA, NCOA2, BAK1, PRKCZ, HTR1B, PREX1, CHM, GTF2B, CAT, EPHA2, C8orf44-SGK3, B3GAT3, FNIP1, ERCC6L2, CCDC14, HEATR5B, NFE2, DSTYK, CIAO2A, CDKN3, INPP4B, GP1BB, KRT28, CCNB2, DDI2, PGM5, SCN2A, NAGLU, DENND1C, TCF15, CHD8, GPM6A, PYGL, DPH3, MMP27, HMOX1, NR4A1, IL2RG, CYBA, SMR3A, EOMES, ESR2, NF1, REG3A, SMAD4, PTGS1, UGT2B4, TRIM37, FN1, TIPRL, SELENOK, RNF180, VDAC1, CCNJ, DHX33, CORO1C, FBXW7, GPER1, HLA-DPA1, TRAP1, CHP2, PIK3CB, CXCL10, GDPD1, CACNG8, TPCN1, DBR1, GNAZ, LGI4, RWDD3, PARD3, CHMP2B, BRD1, NCAM1, MAP2K6, PTPRO, BCL2L10, EXOSC4, DOC2A, KANK2, RAD21, DVL1, CCL20, CDK1, DCP2, ATP7B, PTPRR, OPRL1, CTNNA2, SHLD2, VPS4A, BNC1, JRK, CYP2E1, BAIAP3, ALDH1A3, SPC25, MYOD1, CORO1A, PDK2, SYT6, EEF1AKMT4-ECE2, PPIL3, E2F1, ATP8B2, EPB41L5, CYP27A1, KAT2B, C5, IPO11, SPAST, KLF4, MACF1, BLOC1S4, GPR68, RSPO1, CEACAM1, SRP19, MALT1, STAP1, CCDC88A, EGFR, IFT80, ST8SIA1, TPRG1L, CACNA1F, DGUOK, ZDHHC23, HDAC4, SLC48A1, PHF19, CXCL3, OR2J1, FCHSD2, TUBB4A, NCOA3, GFRA2, CFAP43, BMPR2, MUL1, G6PD, BARHL2, STK4, ODAM, SLC5A7, FOXB1, SLC67A1, HLA-DQA2, IFNE, ICOSLG, TARS3, COP1, HAAO, MAJIN, ATP5PD, DLGAP3, KLRD1, LHCGR, CSRNP3, MT3, FLNA, TP53, DDX27, PPP1R9B, CDK5RAP3, C3, MAPT, PTK6, TFAP2A, GPT, CDIN1, ALOXE3, RPUSD4, PLA2G3, SMO, TOMM70, SH2B3, RHOB, CHST11, NDUFA2, LCP1, CD81, CD300LF, EDNRB, HLA-C, ZNF365, NOD2, OR1L4, CES1, FRS2, STUB1, DMD, DTX1, HMGB1, MFSD2A, INHBB, CARD14, CNOT9, ECM1, PRKD1, CAPRIN1, HTR2A, METTL21C, PRKACA, CDC73, FAM20C, BIK, CENPE, MFAP5, MEF2A, PRSS3, CELSR1, HSPB1, SLC20A2, PIP5K1C, BMP5, FIGLA, FLI1, THADA, TAF9B, KCNE1, DUSP3, CCL18, HAS3, RSAD2, F12, DRD2, KIF14, EML3, MAG, TMEM67, KIF3B, INSIG2, CD46, RGS2, CDKN2A, FBN1, VCP, DLX6, ASS1, CEMIP, IFT46, RAB6C, SLC7A8, HTT, CD55, CD19, INSR, SLC4A2, RPS6, TMED2, PRKDC, VPS54, POLQ, MOV10, SNCA, PPFIA3, EIF5, IL22RA2, RNF6, C1QTNF12, CSRP1, SLC23A2, CSF1, CAMTA1, SSNA1, PCDHGA9, DHCR24, RGCC, HDAC1, WEE2, SRC, RECK, COLQ, RNFT2, CASR, OVGP1, RPL6, MTX2, DDI1, COL1A1, RYR2, P2RX4, DYNC1I2, PHEX, CCL14, RFX2, RABGEF1, CTR9, NKTR, PIKFYVE, ERCC6, FADS6, BCL2, MLYCD, MNT, GIPR, PLK1, TEX101, ATP8B3, BRD4, LRTM2, SOX15, ARRB2, LRAT, BOD1L2, CHRNB1, DAPL1, CCDC38, SLC2A6, EXOSC3, GIGYF2, TRIB1, UFL1, MFHAS1, GRID2IP, LTBR, ASCC2, NR1H3, DAZ1, SLC6A8, GUCY2F, TYSND1, GRIK5, CUL3, MDK, MYO1D, HEY1, NEK2, NRARP, DCSTAMP, OTC, PRKAG2, ZDHHC3, NBN, CRY2, PNPLA8, CPNE9, FMR1, TRAF2, GTPBP1, SIDT1, SYT11, CHD4, BLK, F2, SLC19A2, CDT1, ANKRD23, LYZ, RAPGEF2, NGF, ESRP1, AVPR1A, PLK3, METTL1, ATP1A4, GSTP1, GABBR1, TAOK3, PSMD14, C4B, RELL1, STAU2, PDE4B, EEF2K, SLC26A6, MICAL1, DONSON, PMAIP1, TNFRSF14, GRB2, DNM1L, VAMP4, GPR18, EIF2AK2, TMEM87A, BMI1, STAC, HDAC8, PHETA2, RMDN3, CXCR4, DAXX, SLC20A1, IFNA8, CD160, NTNG2, DAGLB, IL1RN, RIMBP3B, PEX7, XCL1, SRF, RAB7A, KCNV2, PIP4P1, GATA6, ZNF830, INPP5J, TACR1, QSOX1, LOXL2, SLC26A4, SKP2, PLEC, ISG15, DAP, CTSS, KRTAP22-2, UAP1, SEC13, SLC5A1, CHRNA3, TXNDC15, MT1M, UTRN, GINS4, ARHGEF28, DEFB103A, ITGB5, MMRN2, NANOS2, DOCK10, CACNG1, MCAT, BST1, TMOD1, YTHDF3, CD58, LRPAP1, P2RX7, PDGFA, SNX21, MARCHF2, GAS1, ZFAND2A, SLC12A5, KIT, DNAJC6, CDK5, RACK1, SMPD1, NCOA5, DAG1, CLEC6A, MTSS1, GHRHR, KLHL25, RGN, TOB2, TSPAN6, CD33, HCK, BRAF, SPHK1, CNTRL, OCIAD1, H4C14, CACNA1E, FOXK2, MGAT1, WNT5A, PDCD1, CBLB, FCN3, EXT1, PLIN3, NDC80, SLC8A1, GOLGA4, CCL21, INS, GABRE, OXTR, OC90, PTH1R, TBR1, IQGAP2, NKX3-1, CD1B, COQ7, SSBP1, MECP2, PRG4, CEACAM6, CDON, CHEK2, CXCR3, MYB, JUP, PCYT1A, PLCB1, PRDM1, GTSE1, PTEN, KIR2DS2, FCRL3, UBE2L3, VEGFA, C1QC, JAK2, ATXN3, CD300A, DAGLA, GPR4, CALCRL, CNOT12, KIF23, DRAXIN, STRADA, SIRT1, PRSS2, WNT3, CHMP1A, COL9A2, SLC2A13, HSP90AA1, FCHO1, SHH, RAB3A, NOTCH1, PPP6C, FGF14, BHLHA15, DEFA4, BAD, MORF4L1, KMT5B, KARS1, FMC1, AURKA, MTPN, MTMR2, SFXN5, EGR2, EIF4E, OSTN, PRMT7, TRIM11, MYRIP, CYB561D2, SNAPIN, CUL9, EYA2, TIGAR, THY1, SQSTM1, SLC46A1, POFUT3, ASAH2, GALNT3, TTLL12, NFKBIZ, CCL19, CD276, COPA, TUBA1A, NAB2, DROSHA, SREBF2, IKBKB, SLC26A5, ATP5MG, PAIP1, YAP1, OR2AK2, SURF4, BEST4, RAMP1, CDC14A, CLCN3, TRIP11, RPS6KB1, SMAD5, PON2, CMPK2, PRLH, SPTA1, CELSR2, MAP4K4, LPIN1, PHKG2, SLC2A3, SEPSECS, MGAT5B, TDG, CLN3, CORO7, CAMSAP1, CKS2, RAD9A, UBD, IFNA14, SCARF1, CDH19, REC8, PTPRD, GRM2, PRKG2, GMFG, HABP4, MYO18A, VPS13C, H3-3B, HDGF, C5AR1, CDK5R1, BUB1, SF3A2, PIH1D1, ETFDH, SLC27A1, KIF26A, LRP5, GGA1, POT1, CXCL13, LRFN3, CSRP3, ILRUN, ELOVL6, MAP1LC3B2, HEXB, HOMER1, LDLR, DCAF12, UMODL1, ESR1, LONP1, SMARCAD1, STXBP1, ZNF296, SLC9A8, EPHA7, NOTCH3, HK3, HP1BP3, OTOF, WNT10B, MED4, SRI, ARL5C, DTNBP1, CEP192, CPEB2, PPARGC1A, BATF2, GDI1, KCNK4, TGFBR1, DLC1, TAFAZZIN, CDCA8, PPARD, PKD1L3, PKD2L1, SNX12, CXCR2, SLC9A6, CYRIB, SRD5A1, EIF2B5, DUSP22, CCAR2, MCOLN2, IREB2, SORBS2, SEPTIN5, AKT2, PLEKHG2, NIBAN1, CDC42EP2, CEBPA, TIMM21, PLA2G2C, SORBS3, SULF2, NACC2, DAB2IP, CEBPE, CPEB3, MMP11, RHO, EFNB2, SERPINA4, SDR16C5, TRA2B, GSTO1, FBL, ICAM1, ZBTB7B, CREBL2, CDK5R2, POSTN, WNT3A, EZR, RFC1, SCAMP1, TSSK4, SAG, DCLK1, MRPS10, TNFSF11, TRIM13, VPS26B, ROCK1, EMP2, KIF21B, IP6K2, PCDHB14, COL4A3, BMPR1A, DPEP1, SIRT2, FBXO44, EP300, ENPP1, CARTPT, LRP8, DNAH17, HMX2, CNP, ITPKB, PCK2, FCN1, LAMTOR5, GAL, GRK6, EDN1, CRK, TSC1, SLC16A1, SLC8B1, KCNIP1, EPHA4, MDFIC, NPHS2, LPIN3, SETD3, LHX5, CDKN2B, NDUFB11, H3-5, GPR15, TCIRG1, CHRNA7, CX3CL1, PPARA, TNFSF13, SEMA3E, FKBPL, PRDM12, CSPG4, SERP1, ATP2B1, RAB29, ZMPSTE24, ALDH3B1, STK10, MN1, THOC1, INTU, IKBKE, F8A2, CEMIP2

Column: peerj-13-20467-s006.xlsx-c5_go_v2023_2_Hs_symbols-Unnamed_141
Genes (1173): SLC26A8, IMPG1, CXADR, TWF1, CFAP58, PER3, FOXF1, PCID2, CCDC40, MBTD1, UQCRB, CDK19, CEBPA, MTURN, CPLX1, CORO1B, RAMP3, EXOSC5, FOXC2, GADD45A, BET1, LPIN1, OCIAD1, KRT3, CELSR3, TBX18, WDR19, BAG4, MMRN2, SLC7A9, FBXO45, EPHX2, KIT, CUL4A, CCND2, ELAC2, CROT, OSR1, DYNC1LI1, EIF2D, HLF, FIGNL1, PPP1R9B, PFN2, HSPA1A, ZMPSTE24, CHMP1B, CCDC22, POLDIP2, RHOC, WAS, BAK1, MINAR1, ZYG11B, RBBP8, PRDM16, NKG7, SUZ12, ATP6V1G1, PPWD1, BATF3, CA2, CLCN5, RYR3, BLNK, SPTBN4, UBE2A, ECE1, MGAT2, PRKCZ, CD300LF, CKB, PIK3CD, LYN, IFT52, BMPR1B, FGF2, CHMP2B, DOT1L, CEACAM1, SLC26A7, KDR, ATXN3L, MAGED1, PRKCD, SYK, PYGM, PJA1, CDH5, P4HA1, ARL6, SUPV3L1, CD180, PHF12, NR1H4, FAR1, SMARCAL1, CD70, CFAP410, AZU1, PIF1, INHA, MEF2C, NDUFA3, GP5, PER2, SAV1, NANOS3, DRC7, SAXO2, TYRO3, MBTPS2, FCHSD1, CDC14A, RACGAP1, CAPN3, ST3GAL2, CNGA2, EXOG, RAD50, TMOD1, LGALS13, GAB2, PTK2, CDK6, DHX58, FSCN1, XBP1, GFRA3, GPT2, SLC25A27, ELANE, SULF1, WNT4, LRRC26, NES, NDUFA7, ATP8B4, CBFA2T2, GRK2, RAB11A, RPS17, HAUS4, H3-7, SEC16A, NANOGP8, LRFN4, IQGAP3, DRD3, PRDM2, SPTSSB, SFN, MDH1, CAMSAP2, IFNB1, HOXD10, HMOX1, CYLD, HSD3B2, FRMD8, PRSS33, FLG2, PPP6R1, HSP90AA1, BIN1, F8A3, MC3R, ELOVL7, ITGB6, SMR3B, SLC24A5, TICRR, SERPINE2, PDE4D, NRP1, HELZ2, CRABP2, ITPR1, WNT5A, FRMD7, CAV1, CARD8, TEK, COX7A2L, INPP5A, LZTS1, CYP3A5, STK24, MYB, PPP3R2, MICAL3, H4C15, HNRNPK, ASAH2B, PCSK1, CTRC, ST6GAL1, SPIRE1, KCND3, SLC19A3, DCAF13, QARS1, FBLL1, RIPK3, MTSS2, CYP19A1, GTF3C5, NCOA4, VPS39, DMBT1, BUB1B, COA3, CXCR4, KCNE3, MYOM1, VEGFB, LAMP3, CLIC4, BRD4, NPTN, IGF1, CRB2, UAP1L1, BRCC3, SCN2B, PLEKHG6, EMP2, ATP1A2, KMT5C, CCL20, MIS18A, VTN, FNIP2, SMURF1, TIFAB, KCNIP2, KISS1, LDLRAP1, ALDH1B1, NDN, TNKS2, GABRE, GREM1, PPARG, BAALC, TBP, EPO, PDGFRA, PLSCR1, PPIE, FERMT3, LOXL3, SMG1, SHANK2, BTG2, SLC6A19, MRAS, EPHA7, COL9A3, COBL, SCAMP2, HSP90AB1, ASCC3, BAG5, CEBPB, OR1L6, CNTN1, ULK1, EIF1B, SPTBN2, GLDC, DCLRE1A, PIH1D2, GPR6, MARCHF9, MPC2, COPS2, EFHC1, IL9, GNS, ATP8A2, PHEX, SPNS1, LRPPRC, SPACA9, CIB1, STXBP6, TRPV1, MAPK12, SLC6A4, SLC9A1, HAX1, TMSB4X, GIPC1, GPC2, SERPINA5, GPI, PAX2, ZAP70, GRM7, CD1A, NPY5R, XCL1, CD3G, GDF3, MATR3, FAM162A, DYRK1A, CCDC117, GPHA2, GPS2, ATP8A1, DHDDS, TFAP2B, PLK1, RPL13, PGLYRP1, NOVA2, ZBTB7C, COL4A4, MIA3, BMP6, NDST1, PRKAA1, NDUFS3, TRIB3, TSC1, YJEFN3, IL23A, MORF4L2, GOT1, ATPSCKMT, SMAD5, C11orf65, HMGB2, SOX17, KCNC2, NPPC, CORO2B, PFN1, HINT1, ALDH3B2, FBN1, DLGAP4, UNC13A, C5AR2, KANK3, EMILIN1, PLEKHG3, NCKAP1L, MED6, SF3A3, BIRC3, SHARPIN, SCRT2, RPL7, BBIP1, DAPK1, SERPINB2, FHL1, RBM22, FOXE3, DHX16, RNF8, SETD5, SPEF1, TMEM127, GABRQ, SH3BP1, CDH15, PRSS57, RIMBP3C, DOC2B, PPARA, PCIF1, CCNI, IHH, FLNA, SREBF1, ESR2, DKC1, BCL2L11, CPEB3, CLDN5, QSOX2, DLG1, SMYD2, SLC11A2, GDPD3, SYNPO2L, PLCD1, MRPS11, TEX19, NPPA, DIRAS3, MAP3K5, SOX9, FOS, FAM168A, TYMP, GAL, HNRNPA2B1, TRDN, SLC13A4, CLASP1, NFIA, CHMP1A, PPP3CA, GABRG1, TSPO, MTTP, PPARD, SNCB, CCAR2, IFT57, TRIM71, OPN1SW, DEFB110, EGFR, USP17L24, HSD11B2, CDO1, YWHAH, EGLN1, RSPO2, USP50, EML4, MSX2, MTNR1B, ERP29, IVL, GPM6A, SLC38A1, EML1, LARP1, DDR1, NDFIP2, WDR47, HLA-DMB, SURF4, SDCCAG8, HTR2B, ARL6IP5, PLCG1, CCDC141, DAZ2, TMEM163, IRAK3, NFATC4, CARTPT, TOM1L1, C3, TFAP2A, TRIM39, PNPLA3, DBN1, UBQLN1, GOSR1, MYO1C, FDXR, TGFBR3, CAVIN2, HLA-DPB1, PHPT1, CCNA1, DDOST, RNF41, CCP110, HLA-DRB1, DCX, EPHA2, NEK3, B3GALNT2, ATAD1, NRROS, RHOA, MYBL1, VGF, TGFBR2, GPR183, CCNJL, DUSP10, PLCG2, SEPTIN5, CYBB, KIF5C, GBA1, PIP4K2B, DCPS, DDX39A, ZCCHC13, CALD1, NDUFAF2, PLA2G2D, IRX5, JAG2, LOC102724159, SNX22, CHCHD4, PTK2B, IKBKB, FASN, ESRRB, INHBB, KCNMA1, LCE7A, UBC, COL1A2, CHRNA4, ENTPD7, MYBPC3, LRRK1, SUV39H1, EXOSC2, RUNX2, CRLF1, KLF11, PPIB, NEK2, SYNGR1, EXOSC6, PPP2R3C, CXCL12, VIPAS39, CD55, MAK, FGG, RAB5A, PKD2, LGR4, FBXW7, CAT, VDAC2, MMP12, RACK1, NADK, RFC2, MAEL, ARRDC3, STOM, CTHRC1, FZD5, MYH6, KRTAP23-1, MYL4, TNFRSF21, GABRB3, TRIM40, GRK7, ESR1, CHRNB2, STAC2, AVPR1B, WDR11, HLA-DQB1, CHMP3, RFFL, LRRK2, RIPK2, PSMD9, CDKN2B, PRKCE, HKDC1, IFNG, ATP6V0A4, BLOC1S2, RWDD1, CRACR2A, IPO13, SLC4A7, ATP1B2, HTR3A, UBTF, DEFA5, TIAM1, MDM2, GPR17, TULP3, MAP2K3, EDN2, CACNA1F, DUSP3, MOCOS, PPP3CB, SLC26A5, HAVCR2, CXCL5, SPG7, OR10G2, CCDC88B, NCOA5, CCL15, IL6, MINK1, BST2, CCDC9, DPEP2, GFAP, IL12A, ITIH5, OPHN1, IL38, BCL2L10, MAPK8, IRF6, HEY2, SKI, SPESP1, SRC, ID2, GRIN1, MTAP, HSF1, BCAR1, UNC13B, CRYBB1, INSR, CEBPG, PLEC, SNX27, DLG4, DNM1, GJB3, EIF2S1, TBCD, GRIP1, DDI2, RAD23A, TRIB2, SEMA5A, RPL11, FLNB, CARD16, COQ8A, PKP1, PTGS2, CEP20, SMAD7, PRMT8, USP17L7, IL2, FXYD6, TTC1, AKT3, MCU, NFE2L2, FBXL2, ZNF365, SLC6A1, NDUFB9, CAMP, SRP54, IL7R, VPS13D, CCDC42, PML, TNC, CSN2, MPL, CD302, NOL3, SLC6A9, PARP3, SLC39A12, IL22, EIF5A, SNUPN, HOXA5, TERB1, PIK3R1, WNT3A, TNFSF18, TIMM22, RUNX3, XPO1, LGMN, DCANP1, ESRP2, TCIRG1, F13A1, EXT2, SCT, PPIA, RRM2, RELL2, CHML, PHACTR1, MYO19, TMPRSS12, MAN2A1, CELSR2, MTMR3, HEATR1, COL1A1, IL10RA, HACL1, CCDC34, FAM209B, KIF25, LRRC27, ITFG2, ENTREP1, PDE1A, THG1L, RALBP1, TWSG1, NKX2-1, TOP2A, UBE2N, SLC22A8, TMOD2, PDE2A, PSMC3IP, TYSND1, EIF4B, SELENOS, HAMP, VPS4B, OTP, SIDT2, ATP5PF, SLC8A3, RHBDD1, NHERF1, PDLIM5, FERMT1, EIF4ENIF1, DVL1, NOL11, TAT, NLE1, PPBP, SLC5A10, SUFU, NDEL1, YWHAZ, CENPS, HEXA, WNK4, GFI1, COASY, CDC42EP3, POLG2, CIAO2B, DNMT3L, WNT1, PDCD5, SQSTM1, PON3, RRP8, C4BPA, PSEN2, CAV3, PIP4K2A, BRD7, EPB41L4B, TUBA8, PAG1, MMP28, SSTR4, TUBB8, CACNG2, ITGB4, DAB2, F7, MOBP, PROX1, KDM1A, OSM, HDAC1, LEPR, SLC6A18, MECR, HADHB, CFTR, VAMP7, CD3E, GBF1, DNM1L, CCL21, SPICE1, GTF2E1, GTPBP10, CWC15, THBS1, SH3BGRL, METTL14, PAN2, MYO1B, PAXIP1, PRKAR1A, TSPAN2, GRIK1, OLIG2, DRD2, STX4, MYO1E, PSG9, CD1C, CEPT1, RALA, EPB41L5, CBLC, EPHA8, DDIT3, REG3G, NOD1, F2, REM1, MACIR, SPI1, CDC42EP1, CDK10, PDGFA, NEK6, CYP27B1, PXDN, TH, KLK3, PDE10A, FOXO1, NAT10, CYSLTR1, CDH2, VAMP8, CDK5RAP3, SLC22A5, KLRF2, ING2, CCL19, C1QTNF3, TNKS, DAB1, OR2J2, PIP4P2, GRHL2, IDE, BCAS3, POU4F2, SEMA3F, LHX6, NF2, KCNQ4, EDN1, TACSTD2, HEG1, SLC2A8, RAET1E, IL21, CYCS, CAAP1, GABARAP, IL36B, MAP1A, CCSAP, STRADB, UCHL1, TPGS1, ST8SIA2, REN, PHB1, CNTRL, MITF, MAP3K11, MZT1, ZDHHC24, ZW10, PRKD1, SHH, SOX30, DLG3, SLC6A2, KNG1, CIART, MID1IP1, RAF1, PTAFR, MYH3, PRORP, BORCS8-MEF2B, DNAH2, RAB6D, AMACR, RAC2, NDUFS5, RHOB, E2F6, NDUFB2, KIF4A, BCL11A, C5AR1, DBH, STK11, TJP1, FUT2, NME6, ROCK2, JUP, SHISA6, SIRT6, SLC35B2, DEPDC1B, ISG20, MAD2L2, TBC1D21, CX3CL1, IFT20, VEGFD, PRKDC, CDC14B, PIGZ, PHF14, PIM1, SHLD3, EP300, BCL6, FCRL3, CDK9, CDK13, CD83, KRT10, CELSR1, PRRX1, LTBP3, LYVE1, INPP5K, TNFRSF1A, BMP4, CD28, EPHB1, ANXA1, MPV17L, BLK, ATP5MGL, TWIST2, OR2AP1, ITPR2, TPR, IRGM, TRIM38, CD36, KIF26B, FRS3, PIGW, FGF10, SLC26A6, RYR1, GGA2, SNAP23, PDGFB, LAPTM5, EPGN, CCNA2, RC3H1, UQCRC1, CPT1A, PCDHGB1, MYO3A, AK1, NSDHL, P2RX5, GRN, BLOC1S5, COX17, SARS2, SCN2A, PLIN5, BCAS2, ZDHHC7, LAG3, GBP1, ITPRIP, CDC42, UBXN2A, PEX14, CTCF, MAP1LC3C, CD47, DOK7, TRRAP, HECTD1, CEP131, TMEM129, LRWD1, CCRL2, ATL2, GATA3, SLFN13, MECP2, TRAF6, ZFPM1, LAT, HSPB1, FZR1, RAPGEFL1, KANK1, SMURF2, EPHB2, POLD1, DENND4C, SBDS, NCF2, F5, PLCZ1, IFNA16, SPDL1, DAG1, KCNC1, MYADM, SNX17, GSDMD, FERMT2, CRTAP, SLC26A9, BCL10, CAPRIN2, SON, PIK3C2A, INSL3, DCAF15, ATP2B2, C1R, VCP, TNF, SLC27A2, ENO1, IFI35, RAMP2, DCP1A, LAPTM4B, CTNNA3, DHX9, CTC1, TRIM13, PSME1, KAT5, BECN1, CACNA1S, BMP10, PTK6, CDK5R2, CORT, KMT2E, RAB8A, PTPRJ, PHF2, GALNT4, NAXE, LILRB2, TEFM, CRP, CSF1R, PLOD3, MTHFS, PLTP, SLC4A8, COPS4, CFAP44, MFN2, RUVBL1, PCDHB16, UCN, TSHB, BRD2, CASP9, HAP1, EGR3, ISG15, CATIP, COPG2, PTPRE, SART1, SOD1, PPM1A, MYC, HIF1A, NTSR1, SLC9A9, RIGI, CFLAR, CCDC78, TCP1, HACD3, LPL, HGF, PICALM, ELAPOR1, MT1X, PRKD2, DHPS, PRKAB1, RGS8, SNAP25, BOLL, GCGR, EMC6, DIAPH1, CHEK1, KCNK5, ZNRF3, PTPRO, INTS7, SNX13, GHSR, STYX, GLI1, CCAR1, HLA-A, BNC1, CHRM1, NAIP, KNTC1, SKA1, FLII, WEE2, UGT2B7, SYNE1, GPR31, SLC24A3, UCHL5, ITGA2, DTX1, TINF2, CALHM1, KAT2B, HCLS1, OTUD7B, IKBKE, ARHGEF3, RORA, F11R, CHRNA3, MARCHF3, RFNG, CCR7, OXR1, TRPM4, CDKN2C, GBX2, NOS1, RPS7, DEFB103B, CLEC7A, HDAC2, PNPT1, CD59, CTF1, NECTIN3, CLSPN, BAD, TNFSF4, SLC24A4, CATSPER1, UBQLN4, STARD9, TREM2, MYZAP, RAB7B, CDX1, CYP2F1, PLA2G2F, CACNA2D4, FAAP100, CCT2, HSPD1, ARMCX5-GPRASP2, KLHL3, SLC2A4, TPCN2, P2RY1, CYB5A, VCAM1, VMA22
